Paper: PMC4950339
Source: Rummagene, which extracts columns of genes from supplementary tables. Genes are given as human symbols even where the study used another organism, and not in the table's order.

Column: JSR-24-438.nxml--Gene
Caption: displayed in Table 4. Odds ratios (ORs) for all SNPs are displayed in Table **5**  Odds ratios from logistic regression analysis for main effects of genotype on sleep paralysis measurePER1RecessiveDominantPER2PER3ABCC9CACNA1CARNTL2CLOCKDBPGNβ3
Genes (8): ABCC9, BMAL2, CACNA1C, CLOCK, DBP, PER1, PER2, PER3
